Paper: PMC12626292
Gene lists read by software from the paper's tables and supplementary files (Rummagene). Names were converted to human gene symbols, whatever the organism studied; row order is not kept.

Column: ppat.1013685.s012.xlsx-Sheet1-Table_S3_sgRNA_or_shRNA_used_in_this_study
Genes (11): PIGH, PIGK, PGAP3, PGAP1, PIGS, PIGC, PIGO, PIGB, GPAA1, PIGT, CD55
